Paper: PMC10062291
Source: Rummagene, which extracts columns of genes from supplementary tables. Genes are given as human symbols even where the study used another organism, and not in the table's order.

Column: pgad063.nxml--Protein
Caption: regulated through dephosphorylation by PI-3, PI-4, and PI-5 phosphatases (Fig. 1, Tables 1 and **2**)  Phosphoinositide phosphatases in mammalian genomePTENMTM1MTMR1MTMR2MTMR3MTMR4MTMR6MTMR7MTMR8MTMR14INPP4AINPP4BTMEM55ATMEM55BSYNJ1SYNJ2OCRL1INPP5BSKIPINPP5EPLIPSAC1SAC2SAC3
Genes (20): OCRL, MTMR7, INPP5B, MTMR4, SYNJ2, MTMR2, INPP4A, PIP4P1, MTMR1, MTMR14, SACM1L, MTMR6, INPP5E, MTMR3, SYNJ1, MTMR8, PIP4P2, INPP4B, MTM1, PTEN
